Paper: PMC6385843
Gene lists read by software from the paper's tables and supplementary files (Rummagene). Names were converted to human gene symbols, whatever the organism studied; row order is not kept.

Column: rbccv-34-01-0062.nxml--Authors_roles_responsibilities
Caption: WWYWHPBLTWDLZZRXKL
Genes (5): EDAR RAX ABCC11 KL HP
